Paper: PMC7137485
Gene lists read by software from the paper's tables and supplementary files (Rummagene). Names were converted to human gene symbols, whatever the organism studied; row order is not kept.

Column: 41065_2020_Article_126.nxml--Name
Caption: mixture which was incubated at 50 °C for 15 min then 85 °C for **3**  Primer sequences for qRT-PCRGAPDHSIAH1WNT2LEF1FGF2SFRP2DKK1
Genes (7): LEF1, SFRP2, GAPDH, SIAH1, FGF2, DKK1, WNT2
